Paper: PMC6075866
Source: Rummagene, which extracts columns of genes from supplementary tables. Genes are given as human symbols even where the study used another organism, and not in the table's order.

Column: elife-31657-supp4.xlsx-Antibody_list_for_RCC-Target_Protein
Caption: markers and 12 against other proteins expressed in tumor and stromal cells (Figure 9A–B; **Supplementary file 4**)  List of antibodies used for staining in Figure 9
Genes (16): AR, CD274, CD4, CD86, CD8A, EGFR, FAP, KDR, MET, MITF, NF1, PAX8, PCNA, PECAM1, PTPRC, S100A4
